Paper: PMC8463612
Source: Rummagene, which extracts columns of genes from supplementary tables. Genes are given as human symbols even where the study used another organism, and not in the table's order.

Column: 41598_2021_Article_98536.nxml--Analysis
Caption: HCL patient BM trephine samples pre and post-CDA using a pre-designed DSP panel (Fig. **1**)  Multivariate analysis resultsPost versus PreBcl.2CTLA4CD20STING.TMEM173CD66bHLA.DRCD40CD14CD11cCD68ARG1CD44IDO1S100BPre versus Healthy ControlCD127VISTACD45SMACD45ROCD34OX40LPost versus Healthy Control(Pre vs. Post for Durable) versus (Pre vs. Post for Non-Durable)CD8CD3B7H3
Genes (16): ARG1 CD14 CD276 CD34 CD40 CD44 CD68 CD8A CEACAM8 CTLA4 IDO1 IL7R PTPRC S100B SMN1 VSIR
